Gene lists read by software from the paper's tables and supplementary files (Rummagene). Names were converted to human gene symbols, whatever the organism studied; row order is not kept.

Genes (10): CASP8AP2, CCT2, CHAF1A, EEF1B2, HNRNPC, INTS1, INTS2, OAZ1, PPP2R1A, PRPF19
Column: v1.xml-Table_1-Unnamed_0

Genes (54): ABCB8, ACSF2, ALDH3A2, APOBEC3H, CASP8AP2, CCDC174, CCT2, CCT7, CDCA7, CHAF1A, CNOT1, DENND5B, EEF1B2, EEFSEC, EEIG1, FRZB, HNRNPC, HNRNPDL, ICA1L, INTS1, INTS2, KAT5, KCNJ10, KCTD15, L3MBTL4, MARK2, MFRP, MGRN1, MZF1, NELFE, NKX3-2, OAZ1, OCRL, OR10P1, POU5F1, PPP2R1A, PRPF19, PRR15, RAB31, RBM22, SART1, SF3B3, SF3B4, SLC12A8, SNRPB, SNRPD2, SNRPE, SNRPF, TACC2, TBX1, U2AF1, U2AF2, ZBTB41, ZNF358
Column: v1.xml-Table_3-Symbol

Paper: PMC5283837
